Paper: PMC7981264 (part 3 of 6)
Source: Rummagene, which extracts columns of genes from supplementary tables. Genes are given as human symbols even where the study used another organism, and not in the table's order.

Column: NIHMS1666748-supplement-1666748_Supp_Data6.xlsx-LUAD_grade-Unnamed_2
Caption: level of p<0.01 (Pearson’s, Fig. 1a and Fig. S1 and S2 and Supplementary Data 2-**6**)
Genes (1738): A2M, AATF, ABAT, ABCA1, ABCA3, ABCA6, ABCA8, ABCC4, ABCE1, ABCF2, ABI2, ABI3BP, ABLIM1, ABLIM2, ABLIM3, ABTB1, ACADM, ACADVL, ACOT7, ACOX2, ACSL3, ACSL4, ACSM3, ACSS1, ADAMTS2, ADAMTSL2, ADAMTSL3, ADAMTSL5, ADARB1, ADD1, ADD2, ADD3, ADGRE2, ADGRL2, ADH1A, ADH1B, ADH1C, ADH4, ADH5, ADH7, ADIRF, ADPGK, AFDN, AFMID, AGA, AGER, AGK, AGL, AGO1, AGO3, AGO4, AGR3, AGRN, AGT, AGTRAP, AHCYL1, AHCYL2, AHNAK, AHNAK2, AHSA1, AHSP, AIMP1, AK1, AK7, AK8, AKAP8, AKAP8L, AKR1C3, AKR1C4, AKR7A2, ALAD, ALCAM, ALDH1A1, ALDH1A2, ALDH2, ALDH3A1, ALDH3A2, ALDH3B1, ALDH9A1, ALG8, ALG9, ANAPC10, ANAPC11, ANG, ANGPT1, ANK1, ANK2, ANKFY1, ANKMY2, ANKRD17, ANKRD22, ANLN, ANO9, ANPEP, ANXA4, ANXA9, AOC3, AOX1, AP2S1, AP4E1, APBB1, APCS, APOC3, APOC4, APOD, APOL2, APOM, APP, APPL2, ARAP3, ARB2A, ARFGEF3, ARG2, ARHGAP23, ARHGAP24, ARHGAP44, ARHGAP5, ARHGAP6, ARHGEF16, ARHGEF17, ARHGEF26, ARHGEF37, ARID1B, ARID3A, ARIH1, ARL6, ARL8B, ARMC6, ARNT, ARPC1A, ARVCF, ASAH1, ASAP2, ASNS, ASPA, ASS1, ATAD2, ATAD2B, ATAD3A, ATAD3B, ATP13A1, ATP1B1, ATP1B3, ATP5MK, ATP6V1A, ATP6V1C1, ATP6V1G1, ATP8A1, ATXN2L, AVL9, BAG6, BANF1, BAZ1A, BBS2, BCAM, BCAS1, BCKDHB, BCL2L2, BCL3, BDH2, BGN, BICD1, BICDL2, BIN3, BKGD, BLM, BLTP3B, BLVRB, BMP1, BMP5, BMS1, BNIP3L, BOK, BOP1, BPNT1, BPNT2, BRAP, BRIX1, BROX, BRPF3, BTAF1, BTD, BTF3, BYSL, C11orf52, C11orf96, C12orf43, C16orf89, C19orf53, C1QC, C1QTNF7, C1orf116, C1orf87, CA1, CA2, CA3, CAB39L, CACNA2D2, CAD, CALCRL, CALU, CAMK2G, CAP2, CAPN2, CAPN8, CAPN9, CAPRIN1, CAPS, CARM1, CASP2, CASZ1, CAT, CAV1, CAVIN1, CAVIN2, CAVIN3, CBY1, CCDC102A, CCDC170, CCDC187, CCDC22, CCDC71L, CCDC78, CCDC80, CCDC90B, CCL14, CCM2, CCN5, CCNA2, CCNB1, CCNK, CCR1, CCT3, CCT6A, CCT7, CCT8, CD274, CD276, CD300A, CD34, CD81, CDC37, CDC42BPA, CDC42BPB, CDC42EP4, CDCA5, CDH1, CDH5, CDK1, CDK12, CDK7, CDKN1B, CEBPZ, CECR2, CELF2, CELSR1, CENPF, CENPV, CEP120, CEP135, CEP170, CEP55, CEP57, CES1, CES2, CGAS, CGNL1, CHAF1B, CHD1, CHEK1, CHEK2, CHIT1, CHLSN, CHORDC1, CHPF, CHRDL1, CHST15, CHSY1, CHUK, CIAO1, CILP, CIMAP1B, CIMIP2B, CIP2A, CIRBP, CISD2, CIT, CKAP2, CKB, CKS1B, CKS2, CLDN18, CLEC14A, CLIC2, CLIC3, CLIC5, CLIC6, CLINT1, CLIP1, CLMN, CLNS1A, CLPB, CLPP, CLU, CLYBL, CMA1, CMPK1, CNOT11, CNRIP1, COA5, COBLL1, COL11A1, COL12A1, COL14A1, COL18A1, COL1A1, COL1A2, COL21A1, COL3A1, COL4A1, COL4A3, COL4A4, COL5A1, COL5A2, COL6A2, COL6A6, COLGALT1, COMT, COP1, COQ6, COQ8A, CORO2A, CORO2B, COXFA4L3, CPA3, CPD, CPQ, CPSF4, CRACR2B, CRIP2, CROCC, CRTAC1, CRTAP, CRYAB, CRYL1, CRYM, CS, CSDE1, CSE1L, CSRP1, CSRP2, CTDSP1, CTHRC1, CTNNA1, CTNND1, CTSC, CTSF, CTSH, CTSK, CTSO, CTU2, CUEDC2, CUL1, CWC25, CXADR, CXCL17, CYB5R1, CYB5R2, CYB5R3, CYBA, CYBB, CYGB, CYTH2, CZIB, DAG1, DAP3, DAPK2, DCAF13, DCAF6, DCK, DCN, DDAH1, DDAH2, DDI2, DDX10, DDX11, DDX18, DDX20, DDX21, DDX27, DDX39A, DDX41, DDX49, DDX5, DDX50, DDX52, DDX54, DDX56, DENND2A, DENND2D, DENR, DERL1, DES, DGKQ, DHFR, DHPS, DHRS3, DHX37, DIAPH2, DICER1, DKK2, DLG1, DLG3, DLGAP5, DMD, DMTN, DNAH5, DNAI2, DNAI4, DNAJA1, DNAJB13, DNAJC2, DNAJC25, DNAJC7, DNAJC9, DNALI1, DNMT1, DNMT3A, DNPEP, DNTTIP2, DOHH, DPT, DPYSL2, DRG1, DSTN, DSTYK, DTNA, DTNB, DTX3, DTX4, DUOX1, DUOX2, DUT, DYNC2H1, DYNC2LI1, ECHDC1, ECT2, EEF1AKMT2, EEF1D, EEF2, EFEMP1, EFHC1, EHD2, EHD3, EIF1, EIF2S1, EIF2S2, EIF2S3, EIF3B, EIF3D, EIF3E, EIF3F, EIF3G, EIF3H, EIF3I, EIF3J, EIF3L, EIF3M, EIF4A1, EIF4G1, EIF4H, EIF5B, ELL, ELN, EMC10, EMCN, EMG1, EML1, EML2, ENGASE, EPB41, EPB41L1, EPB41L4B, EPB41L5, EPB42, EPHX2, EPM2A, EPS8L2, EPSTI1, ERAL1, ERBB3, ERI3, ERICH3, ERO1A, ERRFI1, ESCO1, ESD, ETHE1, EVPL, EXOSC2, EXOSC5, EXOSC6, EXOSC7, EXTL3, EZH2, F12, F9, FABP4, FAM162A, FAM3C, FAM50A, FAM76B, FANCI, FAP, FARP2, FASTKD4, FAT4, FBH1, FBLN5, FBLN7, FBXO3, FBXW5, FCER1G, FCGR1A, FCGR2A, FCGR2B, FCGR3A, FCSK, FEN1, FER, FERMT1, FERMT2, FERRY3, FEZ2, FGD4, FGF2, FHIP1B, FHL1, FHL5, FKBP10, FKBP14, FKBP5, FKBP9, FLOT2, FLRT3, FMO5, FN1, FNDC1, FNDC3B, FOSL2, FOXA2, FOXK1, FOXRED1, FRYL, FRZB, FUCA1, G3BP1, G3BP2, GALE, GALT, GAP43, GART, GAS2L2, GATAD2A, GATD1, GBF1, GBP1, GBP2, GBP3, GBP5, GCC2, GCN1, GDAP2, GDF10, GEM, GEMIN4, GFM1, GFOD1, GFUS, GINS2, GINS3, GIPC2, GKAP1, GLMN, GLOD4, GLRX3, GLT8D1, GLYR1, GMEB1, GMEB2, GMPR, GMPR2, GNAZ, GNG7, GNL3, GNL3L, GNPNAT1, GOLIM4, GOLPH3L, GORAB, GPATCH11, GPATCH4, GPC6, GPD1, GPD1L, GPI, GPR180, GPX3, GPX7, GRB2, GRK2, GRPEL1, GRSF1, GRWD1, GSR, GSTA1, GSTA2, GSTA3, GSTCD, GSTM5, GSTT1, GTPBP10, GTSE1, GUCY1A2, GUCY1B1, GYG2, H1-0, H1-10, H2AC1, H2AC20, HAAO, HAGH, HAPLN3, HAUS1, HAUS2, HAUS3, HAUS4, HAUS6, HAUS7, HAUS8, HCK, HDAC5, HDAC6, HDGFL3, HDHD2, HEATR1, HECTD1, HERC6, HEXA, HGD, HID1, HIGD1A, HINT3, HK2, HK3, HLA-A, HLA-B, HLA-C, HMCES, HMCN1, HMGCL, HMGN2, HMGN4, HMGN5, HMOX2, HNMT, HOMER3, HP1BP3, HPCAL1, HSD17B6, HSD17B7, HSP90AA1, HSP90AB1, HSPA12A, HSPA12B, HSPA14, HSPA4, HSPA9, HSPB6, HSPB7, HSPD1, HSPG2, HSPH1, HTRA3, HYI, IDH1, IDH2, IFI44, IFI44L, IFIT3, IFRD1, IFT122, IFT140, IFT172, IFT20, IFT38, IFT46, IFT54, IFT57, IFT74, IFT80, IFT81, IFT88, IGSF3, IKBIP, IL33, ILK, IMP3, IMP4, IMPA2, IMPACT, IMPDH1, IMPDH2, INHBA, IPO11, IPO4, IPO5, IQGAP3, IRF2BP2, IRF6, IRGQ, IRX2, IRX3, IRX5, ISG15, ISOC1, ITGA11, ITGA5, ITGA7, ITGA8, ITGA9, ITGAD, ITGAE, ITGAM, ITGB2, ITIH5, ITPR1, ITPRID2, JAK1, JMJD6, JMJD7, JPT1, KANK1, KANK2, KANK3, KAT7, KBTBD11, KCMF1, KCTD18, KCTD5, KDM3A, KEL, KIAA0319L, KIAA0408, KIAA0513, KIAA0930, KIF11, KIF13A, KIF13B, KIF16B, KIF22, KIF23, KIF2C, KIF4A, KIFBP, KLC4, KLHDC4, KLHDC7B, KLHL36, KNTC1, KPNA1, KPNA2, KPNA3, KPNB1, KREMEN2, KRI1, KRIT1, KRR1, KRT4, KRT72, KRT75, KRT77, LAMA2, LAMA3, LAMB2, LANCL1, LARP1, LARP1B, LARP4, LARP7, LCP2, LDB3, LDHA, LDHC, LDHD, LDLRAD1, LDLRAP1, LECT2, LETM1, LGALS1, LGALSL, LHPP, LIG1, LILRB4, LIMCH1, LIMD1, LIMK1, LIMS1, LIMS2, LIPA, LIPH, LLGL2, LLPH, LMCD1, LMNA, LMNB2, LMOD1, LONP1, LOXL2, LPP, LRPPRC, LRRC15, LRRC25, LRRC45, LRRC46, LRRC57, LRRC59, LRRFIP2, LRTM3, LTAP1, LTBP2, LTBP4, LTV1, LYAR, LYN, LZTFL1, MAB21L4, MACROD1, MACROD2, MAD2L1, MAGEB2, MAGI1, MAGI2, MAGI3, MAGIX, MALT1, MAMDC2, MAN2A1, MAN2A2, MAOA, MAOB, MAP2K1, MAP2K3, MAPK3, MAPRE2, MAPRE3, MASP2, MAST2, MAST3, MAST4, MATN2, MCF2L, MCM2, MCM3, MCM4, MCM5, MCM6, MCM7, MCMBP, MCTS1, MCUR1, MDC1, ME1, MEA1, MECOM, MED13L, MED7, MEGF6, METTL1, MFAP4, MGAT5, MGLL, MGP, MIMS1, MINDY1, MINPP1, MIOS, MKI67, MLF1, MLLT3, MLPH, MLST8, MMP14, MMP23B, MMP28, MMRN1, MMRN2, MMS19, MOB2, MOCS1, MPHOSPH10, MPHOSPH6, MPRIP, MPST, MRPL1, MRPL10, MRPL12, MRPL13, MRPL15, MRPL19, MRPL2, MRPL20, MRPL22, MRPL30, MRPL32, MRPL37, MRPL40, MRPL44, MRPL46, MRPL51, MRPL55, MRPS18A, MRPS23, MRPS28, MRPS34, MRPS5, MRTO4, MSLN, MSRB2, MT1A, MT1E, MT1X, MT2A, MTCL1, MTCL2, MTERF3, MTFR1L, MTHFD1, MTHFD1L, MTHFD2, MTOR, MTPN, MTR, MTRF1L, MUC1, MUC6, MUSTN1, MXRA5, MYCT1, MYH10, MYH11, MYH14, MYLK, MYO1A, MYO1C, MYO1D, MYO1E, MYO5A, MYOZ1, N4BP2L2, NAA10, NAA15, NAA20, NAA25, NAA50, NAAA, NAMPT, NAPA, NAPRT, NARF, NASP, NAT10, NAV3, NAXD, NBEAL1, NBEAL2, NBN, NCALD, NCAPD2, NCAPG, NCAPH, NCAPH2, NCK2, NCKAP1, NCLN, NDC80, NDRG2, NEBL, NECTIN4, NEDD1, NEGR1, NEIL2, NEK7, NEO1, NFIA, NFIB, NFIX, NFXL1, NGDN, NHERF2, NHLRC3, NHSL2, NHSL3, NIF3L1, NIFK, NIP7, NIPAL3, NIT1, NIT2, NKRF, NLN, NME1, NME2, NME5, NMNAT3, NMRK1, NOB1, NOC2L, NOL10, NOL11, NOL6, NOL9, NOLC1, NOM1, NOP14, NOP2, NOSTRIN, NPM1, NPM3, NPNT, NPR3, NPRL3, NQO1, NR2C2, NR2F1, NR2F2, NRBF2, NRBP1, NRDC, NRIP2, NRP2, NSFL1C, NT5C3A, NT5DC3, NTMT1, NTN4, NUDCD1, NUDT1, NUDT16, NUDT2, NUFIP2, NUSAP1, OAS3, OCLN, ODAD3, ODAD4, ODF2, OFD1, OGA, OGFOD3, OGN, OLA1, OLFML1, OLFML3, OPHN1, OSBP2, OSBPL1A, OSBPL8, OSCP1, OTC, OTUD6B, P3H1, P3H3, P3H4, P4HA1, P4HA2, PABPC1, PABPC3, PABPN1, PACRG, PACSIN2, PACSIN3, PAICS, PAK2, PALM, PALMD, PANX1, PAPLN, PAPPA, PARD3B, PARK7, PARP12, PARVA, PATL1, PBLD, PBX1, PBXIP1, PCDH1, PCDH7, PCLAF, PCNA, PCYOX1, PDCD11, PDCD2L, PDCL3, PDE5A, PDLIM1, PDLIM2, PDLIM4, PDRG1, PDZD11, PDZD2, PEAK1, PEBP1, PEBP4, PEF1, PES1, PEX16, PEX7, PFDN2, PFDN5, PFDN6, PGAM1, PGAM2, PGAM5, PGC, PGM5, PGP, PGRMC2, PHIP, PHLDA3, PI16, PID1, PIH1D1, PIK3AP1, PIK3C2B, PIK3CA, PITHD1, PKM, PKMYT1, PKN2, PLA2G10, PLA2G1B, PLA2G2A, PLA2G4C, PLA2G4F, PLAC9, PLAU, PLAUR, PLCB4, PLCD1, PLCH1, PLCL1, PLCXD3, PLD3, PLEKHA6, PLEKHA7, PLEKHH2, PLIN2, PLIN4, PLLP, PLOD1, PLOD2, PLOD3, PLP2, PLPP6, PLSCR1, PLVAP, PLXNA2, PLXNB2, PNMA2, PNO1, PNPLA8, PNPT1, PODN, POGLUT2, POLD1, POLD2, POLD3, POLI, POLR1A, POLR1B, POLR1E, POLR1F, POLR2E, POLR3H, POLRMT, POP1, POP4, PPAT, PPBP, PPDPF, PPFIA1, PPFIA4, PPFIBP2, PPIF, PPIP5K1, PPL, PPM1G, PPP1R12B, PPP1R12C, PPP1R13B, PPP1R14A, PPP1R14B, PPP1R18, PPP1R21, PPP1R7, PPP2R5A, PPP6R3, PRC1, PRDM16, PRDX5, PRDX6, PRELP, PREX2, PRG4, PRIM1, PRIM2, PRKAA1, PRKAB1, PRKAG1, PRKAR2A, PRKAR2B, PRKCZ, PRKG1, PRKN, PRKRA, PRMT3, PRORP, PROSER2, PRR15L, PRRC2A, PRRC2C, PRUNE1, PRXL2B, PSAT1, PSMA3, PSMA4, PSMA5, PSMA6, PSMA7, PSMB1, PSMD5, PSMD6, PSME2, PSME3, PSME4, PSPH, PTAFR, PTGDS, PTP4A1, PTP4A2, PTPN13, PTPN22, PTPN3, PTPRJ, PTPRK, PTPRM, PTPRU, PTRH2, PTS, PUS1, PUS7, PWP2, PXMP4, PYGB, PYGM, PZP, QSOX1, RAB10, RAB17, RAB25, RAB27B, RAB31, RABEPK, RABL2B, RACGAP1, RALGAPA2, RAMP3, RANBP6, RAP1GAP, RAP1GDS1, RASAL2, RAVER2, RBAK, RBBP9, RBL2, RBMS3, RBP5, RBPJ, RBPMS, RBPMS2, RBSN, RCL1, RECQL, RERG, REXO4, RFC2, RFC3, RFC4, RFC5, RFXANK, RGCC, RGL1, RGN, RHBDF2, RILP, RIPK2, RIPK4, RMDN2, RNASE1, RNASE4, RNASEH1, RNASEH2B, RNF213, RNLS, RNPEP, ROBO2, RPAP3, RPL10A, RPL11, RPL12, RPL5, RPL7L1, RPP30, RPP38, RPP40, RPS16, RPS17, RPS2, RPS21, RPS24, RPS25, RPS26, RPS28, RPS3A, RPS4X, RPS4Y1, RPS5, RPS6KA1, RPS6KA2, RPS6KA5, RPS6KA6, RPTOR, RRAS, RRAS2, RRM1, RRM2, RRN3, RRP12, RRP1B, RRP7A, RRP9, RSL1D1, RSPH9, RSU1, RUFY3, SACK1E, SAMD4B, SAMSN1, SAXO2, SAXO6, SBF2, SBNO1, SBSPON, SCARA5, SCGB3A2, SCLY, SCN7A, SCO2, SCUBE1, SCUBE2, SCYL3, SDAD1, SEC11A, SEC14L4, SEC23A, SEC24D, SELENBP1, SELENOK, SELENOS, SELP, SEPHS1, SEPSECS, SERGEF, SERPINA5, SERPINB6, SERPINC1, SERPINF2, SERPINH1, SETMAR, SFRP4, SFTPA1, SFTPA2, SFTPB, SFTPD, SFXN1, SGPL1, SGSH, SGSM3, SGTA, SH3BGRL2, SH3D19, SH3PXD2A, SH3PXD2B, SHMT1, SHMT2, SHROOM4, SIDT2, SIGIRR, SIPA1, SIPA1L1, SLC11A2, SLC16A3, SLC22A3, SLC25A10, SLC25A19, SLC25A22, SLC25A25, SLC25A26, SLC25A3, SLC25A32, SLC25A40, SLC25A5, SLC25A6, SLC27A3, SLC27A4, SLC2A3, SLC2A5, SLC38A1, SLC3A2, SLC44A2, SLC44A3, SLC44A4, SLC4A1AP, SLC4A2, SLC5A3, SLC7A1, SLC7A5, SLC8A1, SLIRP, SLPI, SLX9, SMAD2, SMARCC2, SMC2, SMC4, SMCO3, SMG9, SMN1, SMTN, SMYD3, SNCA, SND1, SNTA1, SNTB2, SNX30, SNX4, SNX5, SNX6, SOD3, SORBS1, SORBS2, SORBS3, SORCS2, SOX13, SPA17, SPACA9, SPAG5, SPARCL1, SPATA6, SPATS2L, SPC24, SPC25, SPNS2, SPR, SPRR2D, SPTA1, SPTAN1, SPTBN1, SPTBN4, SRFBP1, SRP19, SRP54, SRP68, SRP72, SRPK1, SRPK2, SRPX, SRPX2, SSC5D, SSH1, SSR1, ST6GALNAC1, STARD10, STARD3, STAT1, STAT3, STAT6, STEEP1, STK25, STK33, STMN3, STOML2, STRAP, STT3A, STX6, STX7, STXBP1, STXBP3, STXBP4, SUGP2, SULF1, SULT1C2, SUSD2, SVEP1, SYNC, SYNE1, SYNM, SYNPO, SYNPO2, SYTL1, SYTL3, SZT2, TACC3, TAGLN2, TAGLN3, TALDO1, TANC1, TANGO2, TAP1, TAP2, TAPBP, TAPT1, TARS1, TAX1BP3, TBC1D17, TBC1D22A, TBC1D22B, TBC1D30, TBC1D8, TBCK, TBL3, TBX2, TBX3, TBX4, TBX5, TCEAL4, TCP1, TDP1, TEKT1, TEKT2, TGFBR2, TGFBR3, THAP4, THBS1, THBS2, THG1L, THOC3, THOP1, THRA, THSD4, THSD7A, TIMM23, TIMM44, TIMM50, TIMMDC1, TINAGL1, TIPE3, TJP2, TJP3, TK1, TKFC, TM7SF2, TM7SF3, TMA7, TMEM163, TMEM175, TMEM63A, TMEM65, TMEM70, TMOD1, TMPO, TMT1A, TMTC3, TNC, TNFAIP2, TNFAIP3, TNFRSF21, TNFRSF6B, TNPO2, TNPO3, TNRC6A, TNS1, TNS2, TNXB, TOLLIP, TOM1L2, TOMM22, TOMM40, TOMM5, TOP1, TOP2A, TOR1A, TPPP, TPPP3, TPSB2, TPSD1, TPX2, TRADD, TRAF4, TRAFD1, TRAPPC4, TRIM68, TRIOBP, TRIP13, TRMT1, TRMT61B, TRNT1, TRUB2, TSR1, TSTD1, TTC21B, TTC22, TTC27, TTC38, TTC39A, TTC7B, TTI1, TTI2, TTK, TTL, TTR, TUB, TUBB, TUBB3, TUBB6, TUBG1, TUT7, TXNDC9, TYMP, UACA, UBA6, UBAP2, UBE2A, UBE2C, UBE2K, UBE2S, UBE2T, UBE3C, UBQLN2, UBR7, UHRF1, UNC13B, UNG, UPF1, UPP1, URGCP, URI1, USP12, USP15, USP27X, USP39, USP40, USP54, USP6NL, UTP11, UTP14A, UTP15, UTP18, UTP20, UTP3, UTP4, UTP6, UTRN, UXT, VAMP2, VBP1, VEGFA, VEGFD, VILL, VMP1, VPS13D, VPS45, VPS8, VSIG2, VSTM2L, VWA1, VWA5A, VWF, WARS1, WASHC4, WDHD1, WDR12, WDR13, WDR19, WDR24, WDR3, WDR35, WDR36, WDR4, WDR43, WDR48, WDR59, WDR74, WDR75, WDSUB1, WIF1, WWC1, WWP2, XPC, XPO5, XPOT, YBEY, YBX1, YBX2, YME1L1, YPEL2, YRDC, YTHDF1, YTHDF3, YWHAG, ZBTB16, ZBTB20, ZBTB21, ZC3HAV1, ZMYM4, ZMYND11, ZNF277, ZNF532, ZNF581, ZNF598, ZNF740, ZNRD2, ZPR1, ZW10, ZWILCH, ZWINT

Column: NIHMS1666748-supplement-1666748_Supp_Data6.xlsx-Renal_grade-Unnamed_2
Caption: level of p<0.01 (Pearson’s, Fig. 1a and Fig. S1 and S2 and Supplementary Data 2-**6**)
Genes (1652): AAGAB, AARS1, ABCC1, ABCC2, ABCD1, ABCD3, ABCE1, ABHD12, ABHD14B, ABHD16A, ABI1, ABI2, ABL1, ABRACL, ABT1, ACACA, ACACB, ACBD3, ACBD5, ACOT8, ACOX3, ACSL3, ACSL4, ACSL5, ACYP1, ADAR, ADARB1, ADCY5, ADGRF5, ADGRL4, ADH5, ADIPOQ, ADIRF, AFAP1L1, AFAP1L2, AFG2A, AFG2B, AGFG2, AGO1, AGO3, AGPS, AGRN, AIFM2, AIRIM, AK1, AK5, AKR7A2, AKT1, ALDH18A1, ALDH3A1, ALDH9A1, ALG6, ALKBH4, ALOX5, AMOT, AMOTL1, ANGPTL4, ANKFY1, ANKLE2, ANKRD10, ANKRD50, ANO6, AP3B1, AP3B2, AP3D1, AP3S1, APBA1, APBB1, APBB1IP, APBB2, APEX1, APMAP, APOBEC3C, APOBEC3F, APOBEC3G, APOBR, APOL2, APPL1, ARAP3, ARB2A, ARCN1, ARF1, ARF3, ARF4, ARF5, ARFGAP1, ARFGEF1, ARFGEF2, ARFGEF3, ARHGAP17, ARHGAP24, ARHGAP31, ARHGAP4, ARHGAP42, ARHGAP5, ARHGAP6, ARHGAP9, ARHGEF12, ARHGEF17, ARHGEF40, ARHGEF7, ARID3A, ARID4A, ARL1, ARL15, ARLN, ARMCX3, ARMH3, ARPC1A, ARPC1B, ARPC4, ARPIN, ARVCF, ASAP2, ASMTL, ASPH, ATAD3A, ATAD3B, ATG2B, ATG9A, ATL2, ATP13A1, ATP1A1, ATP1A3, ATP1B1, ATP2A2, ATP2A3, ATP2C1, ATP6AP2, ATP6V0D1, ATP6V1G2, ATXN3, AVL9, B3GAT3, B4GALT1, B4GALT4, B4GALT7, BAG1, BAG4, BAG5, BAIAP2L1, BANF1, BASP1, BBS1, BCAM, BCAP31, BCCIP, BET1, BET1L, BLTP3B, BMS1, BOLA2, BPI, BPNT2, BRD3, BRF1, BRI3, BRIX1, BSDC1, BSG, BSPRY, BTK, BYSL, C11orf96, C15orf40, C16orf86, C1orf122, C5orf15, C5orf24, CA4, CABLES1, CACNA2D1, CACYBP, CAD, CADPS2, CALCRL, CALM1, CALR, CAMP, CAND1, CANT1, CANX, CAPZA1, CARD11, CARS1, CASKIN2, CASP3, CASP4, CASP6, CASP8, CAVIN1, CAVIN2, CAVIN3, CBFB, CBX1, CBX6, CCDC102A, CCDC47, CCDC85B, CCDC85C, CCNT1, CCPG1, CCZ1, CD200, CD248, CD34, CD36, CD44, CD48, CD5, CD63, CD74, CD82, CD99L2, CDC42BPA, CDC42BPB, CDC42EP1, CDC42EP5, CDCP1, CDH13, CDH5, CDKN1C, CDV3, CEBPB, CEBPZ, CEBPZOS, CEMIP2, CENPV, CEP112, CEP131, CEP135, CEP170B, CEP44, CEP55, CEP68, CERS2, CERS5, CFL2, CGGBP1, CHAMP1, CHD1, CHEK2, CHMP4B, CHORDC1, CHPF2, CHSY1, CHTOP, CIRBP, CIRSR, CISD1, CISD2, CIZ1, CKAP4, CLASP2, CLASRP, CLCC1, CLEC14A, CLGN, CLIC2, CLIP1, CLPP, CLPTM1, CLPTM1L, CLTCL1, CMA1, CNN3, CNNM4, CNOT1, CNOT8, CNPY2, CNPY3, CNRIP1, COG1, COG4, COG5, COG7, COG8, COL15A1, COL18A1, COL22A1, COL6A2, COLGALT1, COMMD1, COMMD3-BMI1, COMT, COPA, COPB1, COPB2, COPG1, COPG2, COPS7A, COPS9, COPZ1, CORO1A, CORO7, CPA3, CPD, CPNE2, CPOX, CREB1, CRIP2, CRK, CRMP1, CROCC, CRPPA, CRTAP, CRTC3, CRYL1, CRYM, CSPG4, CSTA, CTBP1, CTDSPL2, CTSV, CUL2, CWF19L2, CXorf38, CYBA, CYBB, CYBC1, CYGB, CYRIB, CZIB, DAB2IP, DAG1, DAPK3, DCAF5, DCLK2, DCP1A, DCTN1, DCTN2, DCUN1D4, DDAH1, DDAH2, DDOST, DDT, DDX1, DDX10, DDX18, DDX20, DDX21, DDX27, DDX41, DDX54, DDX6, DENND2D, DENR, DERA, DERL1, DGKH, DHCR24, DHFR, DHRS11, DHRS7B, DHX40, DHX58, DIAPH1, DIP2A, DKC1, DLG3, DMD, DNAJB11, DNAJB12, DNAJC14, DNAJC3, DNAJC5, DNAJC7, DNAJC8, DNAL1, DNASE2, DOCK10, DOCK2, DOCK5, DOCK6, DOCK9, DOK3, DOP1B, DPH6, DPP9, DPYSL2, DRG1, DSP, DTD2, DTWD1, DTX3L, DYNC1I2, DYNC2H1, E2F4, EBAG9, EBNA1BP2, ECHDC3, ECSCR, EDEM3, EEA1, EEF1D, EEF1G, EEF2, EEPD1, EFCAB7, EFHD2, EFNB2, EHD2, EHD3, EHD4, EHMT2, EIF2B1, EIF3A, EIF3B, EIF3C, EIF3E, EIF3F, EIF3I, EIF3K, EIF3L, EIF3M, EIF4A1, EIF4B, EIF4E3, EIF4G1, ELAC1, EMC1, EMC7, EML1, ENOPH1, ENTR1, EPB41L1, EPB41L5, EPC2, EPHB4, EPHX2, EPM2A, EPM2AIP1, EPN2, ERAP1, ERC1, ERF, ERG, ERGIC1, ERGIC2, ERGIC3, ERO1B, ERP29, ERP44, ERRFI1, ESAM, ESD, ESF1, ETF1, EXOC3L2, EXOC6B, EXOC7, F9, FABP4, FABP6, FAF2, FAM114A2, FAM162A, FAM171A1, FAM20C, FAM241B, FAM3C, FARP1, FASN, FBXL3, FBXL8, FBXW2, FCER1G, FCGR1A, FCGR2A, FCGR2B, FCGR3A, FERMT2, FERMT3, FEZ2, FGD3, FGD5, FGFR1OP2, FHIP1A, FILIP1, FKBP11, FKBP1A, FKBP3, FKBP4, FKBP7, FLAD1, FLI1, FLYWCH2, FMNL1, FMNL2, FMNL3, FNDC3B, FRMD3, FTSJ3, FUBP3, FYB1, FZD6, G3BP1, G6PD, GAB1, GABPB2, GAL3ST1, GALNT2, GALNT3, GALNT4, GALNT7, GANAB, GARRE1, GAS7, GASK1B, GBA1, GBF1, GBP2, GBP3, GBP5, GCA, GCC2, GCN1, GDF15, GFPT1, GFPT2, GGCX, GGT5, GHITM, GIPC2, GIPC3, GIT1, GLO1, GLOD4, GLRX3, GMIP, GMPR2, GNB1L, GNG11, GNL2, GNPAT, GOLGA3, GOLGB1, GOLM1, GOLM2, GOLPH3, GOLPH3L, GORAB, GORASP2, GOSR1, GOT1, GPAA1, GPBP1, GPHN, GPRIN3, GPX8, GRB10, GRB2, GRPEL1, GSDME, GSPT2, GTPBP4, GUCY1A1, GUCY1A2, GUCY1B1, H1-0, H2AC1, H2BC12L, H2BC3, HAAO, HABP4, HACD2, HAMP, HARS1, HARS2, HAVCR1, HCFC1, HCK, HDAC5, HDDC3, HDGFL3, HDHD2, HDLBP, HEATR1, HERC3, HES1, HGFAC, HID1, HIP1, HK1, HK2, HK3, HKDC1, HLA-A, HLA-B, HLA-C, HLA-DMA, HLA-DMB, HLA-DQA1, HLA-E, HLA-G, HM13, HMBOX1, HMGB1, HMGCS1, HMGN5, HMOX2, HNRNPA3, HNRNPAB, HNRNPDL, HNRNPH2, HNRNPLL, HOXC10, HOXD8, HPF1, HPGDS, HPS3, HRC, HS2ST1, HSD17B4, HSD3B7, HSP90AB1, HSP90B1, HSPA12B, HSPA13, HSPA4, HSPA5, HSPA8, HSPG2, HSPH1, HTATIP2, HTRA2, HVCN1, HYCC1, HYI, HYKK, HYOU1, IARS1, ICAM1, ICAM2, ICAM3, IDE, IER3IP1, IFI16, IFI30, IFI35, IFIH1, IFITM3, IGF2BP1, IGF2BP3, IGF2R, IGFBP1, IL18, IL33, IL4I1, ILK, IMP4, IMPA2, IMPACT, IMPDH1, INO80B, INPP5A, IPO7, IQSEC1, IRAG1, IRAK1, IRF2BP1, ISYNA1, ITGA1, ITGA6, ITGA7, ITGA8, ITGAL, ITGAM, ITGAV, ITGAX, ITGB2, ITGB7, ITPKB, ITPR3, JAGN1, JAM2, JAM3, JCAD, JPT1, KANK2, KANK3, KANK4, KCNAB1, KCNAB2, KCTD3, KCTD5, KHDRBS3, KHNYN, KIAA0319L, KIAA0930, KIAA1143, KIAA1217, KIDINS220, KIF1B, KIF1C, KIF21A, KIF2A, KIF3A, KIF5B, KIFAP3, KMO, KMT2A, KMT2B, KPNB1, KRI1, KRR1, KTN1, KYNU, L3MBTL3, LAIR1, LAMA5, LAMB1, LAMB2, LAMC1, LANCL1, LARP1, LARP1B, LARP4, LARS1, LBH, LCP2, LDB3, LETMD1, LGALS3BP, LGALS9, LGALSL, LILRB3, LILRB4, LIMD1, LIMK1, LIMK2, LIMS2, LIN54, LIX1L, LLGL1, LLGL2, LMAN2, LMAN2L, LMBRD2, LMNA, LMNB2, LNPEP, LPCAT1, LPCAT2, LPCAT3, LPGAT1, LPP, LRRC25, LRRC32, LRRC47, LRRC59, LSP1, LTBR, LTV1, LUZP1, LY6E, LY75, LYN, LZTS1, LZTS2, M6PR, MAD2L1, MAGED1, MAGED2, MAGI1, MAGT1, MAMDC2, MAN1B1, MAN2A1, MAN2A2, MANF, MAP2, MAP4K2, MAP4K5, MAPK12, MAPK3, MAPKAPK2, MAPT, MARK1, MARK3, MATN2, MBLAC1, MBOAT7, MCAM, MCC, MCF2L, MCM5, MCM6, MCTS1, ME2, MECP2, MEF2A, MEF2C, MEF2D, MEIS1, MET, METTL2B, METTL3, MGAT1, MGAT2, MGST1, MIA3, MIDEAS, MIEN1, MINDY2, MINPP1, MLEC, MMP14, MMRN2, MMS19, MNAT1, MNDA, MOCS3, MON1B, MON2, MOSPD2, MOV10, MPI, MPO, MPRIP, MRTFB, MRTO4, MSR1, MSTO1, MTA1, MTAP, MTDH, MTFR1L, MTHFD1, MTMR12, MTSS1, MTURN, MYBBP1A, MYCT1, MYDGF, MYL3, MYO1C, MYO1D, MYO1F, MYO1G, MYO9B, MYOF, MYOM1, MYOZ1, NAA15, NAA25, NAA50, NAA80, NAIP, NAMPT, NAP1L1, NAPRT, NAT10, NAXD, NCBP3, NCEH1, NCF1, NCF2, NCF4, NCK2, NCKAP1, NCKAP1L, NCKIPSD, NCLN, NCOA7, NCS1, NDC1, NDRG2, NDUFAF6, NEDD8-MDP1, NEGR1, NEK9, NELFA, NELFB, NELFE, NEMF, NES, NFIA, NFIB, NFKB1, NFKBIA, NGLY1, NHEJ1, NHERF2, NHS, NHSL2, NID1, NID2, NIFK, NIP7, NKIRAS2, NME1, NME2, NMI, NMNAT1, NMT1, NNMT, NOB1, NOC2L, NOC3L, NOL11, NOL6, NOLC1, NOMO2, NOP14, NOP16, NOP2, NOP53, NOP56, NOS1, NOS3, NOSTRIN, NOVA1, NOVA2, NPC1, NPEPL1, NPM1, NPM3, NPY, NR2F1, NR2F2, NRBF2, NRDC, NRF1, NRGN, NRIP2, NSMCE3, NSUN2, NT5C, NT5C3A, NT5DC2, NTAN1, NTHL1, NTN4, NUCB1, NUCB2, NUDC, NUDT14, NUDT15, NUFIP2, NUMA1, NUMB, NUP155, NUP205, NUP210, OAS2, OCIAD2, OCRL, ODF2, OGFOD3, OGFR, OLFM4, OPHN1, OPLAH, OS9, OSBPL1A, OSBPL3, OSBPL8, OSMR, OSTC, OTUD6B, OTUD7B, OTULIN, P4HA1, P4HA2, P4HB, PABIR1, PABPC1, PABPC4, PACS2, PAFAH1B1, PAFAH1B2, PAGR1, PAIP2, PAIP2B, PALM, PALM2AKAP2, PALMD, PAM, PANK4, PAPLN, PAPSS2, PARD3B, PARK7, PARN, PARP1, PARP14, PARP4, PARP9, PARVA, PARVG, PAWR, PAXBP1, PBX1, PBX2, PBXIP1, PCBP1, PCGF2, PCIF1, PCOLCE2, PDCD11, PDCD4, PDE10A, PDE1B, PDE2A, PDE5A, PDGFD, PDGFRB, PDIA3, PDIA4, PDIA5, PDIA6, PDLIM2, PDXDC1, PDZD8, PEAK1, PEAR1, PEBP1, PECAM1, PER3, PES1, PEX11B, PEX12, PEX13, PEX14, PGAM5, PGM2, PGM5, PGRMC2, PHC2, PHC3, PHF1, PHF2, PHLDB1, PHYHD1, PI16, PI4K2A, PI4KB, PIGK, PIGS, PIGT, PIGU, PIK3C2A, PIN1, PIP4K2B, PITPNC1, PKIG, PKN2, PKP3, PLA2G12B, PLAT, PLAU, PLBD1, PLBD2, PLCB2, PLCB3, PLCD1, PLCH1, PLCL1, PLEK, PLEKHA5, PLEKHA7, PLIN3, PLOD1, PLOD2, PLOD3, PLP2, PLPBP, PLPP3, PLSCR1, PLVAP, PNKD, PNO1, PODXL, POFUT2, POLD1, POLI, POLR2M, POLR3A, POLRMT, PON2, POP1, POP4, POR, POU3F3, PPA1, PPAN, PPCDC, PPFIBP1, PPIB, PPM1F, PPP1R12A, PPP1R12B, PPP1R12C, PPP1R13B, PPP1R3E, PPP1R9B, PPP3R1, PPP4R3A, PPP5C, PRDX4, PRKAR2A, PRKCB, PRKCSH, PRKD1, PRKDC, PRKG1, PRPF40B, PRPSAP2, PRR14, PRRC1, PRXL2B, PSIP1, PSMB7, PSMD5, PSME3, PSME4, PSMG1, PSMG2, PSTPIP1, PTGES, PTGES3, PTGR2, PTK2, PTPN1, PTPN2, PTPN6, PTPN7, PTPRB, PTPRC, PTPRG, PTRH2, PUM3, PURA, PUS1, PVR, PWP2, PXMP2, PYCARD, PYCR1, PYCR2, PYHIN1, QDPR, QSOX2, R3HCC1, RAB10, RAB1A, RAB1B, RAB22A, RAB24, RAB2A, RAB2B, RAB31, RAB32, RAB35, RAB3D, RAB3GAP1, RAB3GAP2, RAB42, RAB43, RAB4B, RAB5IF, RAB6A, RAB6B, RAB8A, RAB8B, RAB9A, RABEP1, RABGAP1, RAC2, RACK1, RAD23B, RAI14, RALGAPA1, RALYL, RAMP2, RANGAP1, RAPGEF2, RAPGEF3, RAPGEF4, RAPH1, RARS1, RASA4, RASAL2, RASIP1, RASL12, RASSF4, RAVER2, RBCK1, RBFOX2, RBM15B, RBM28, RBM34, RBM5, RBMS3, RBP7, RBPMS, RBPMS2, RBSN, RCBTB2, RCL1, RCN1, REEP5, REN, RER1, RERG, RFLNB, RGCC, RGL2, RGN, RHBDF1, RHEB, RHOC, RHOF, RHOG, RIC8A, RING1, RIOK2, RIPK2, RMDN3, RNASET2, RNF121, RNF213, ROCK1, ROCK2, RPAP3, RPF2, RPL10A, RPL13, RPL13A, RPL15, RPL17, RPL18, RPL18A, RPL21, RPL22L1, RPL24, RPL26, RPL26L1, RPL27, RPL3, RPL4, RPL5, RPL7, RPL7L1, RPL9, RPLP0, RPN1, RPN2, RPP30, RPS10, RPS13, RPS15A, RPS16, RPS18, RPS2, RPS25, RPS26, RPS27, RPS3, RPS3A, RPS4X, RPS5, RPS6, RPS7, RPS8, RPS9, RPSA, RRBP1, RRP12, RRP1B, RRP8, RRS1, RSF1, RSL1D1, RSU1, RTCB, RTN1, RTRAF, RUFY1, RUFY3, S100A11, S100A9, S1PR1, SAMD9, SBF2, SBNO1, SCAMP3, SCARB2, SCRN2, SCYL1, SDAD1, SDF2L1, SEC22A, SEC22B, SEC23B, SEC23IP, SEC24A, SEC24D, SEC61A1, SEC61B, SEC62, SEC63, SELENOH, SELENOK, SELENOS, SEMA3C, SEMA4A, SEMA4B, SENP8, SERPINA5, SERPINB10, SERPINE1, SESTD1, SETD3, SETMAR, SF3B2, SFN, SGPL1, SGSM3, SH2B1, SH3BGRL, SH3BGRL3, SH3BP4, SH3D19, SHANK3, SHPK, SHROOM2, SHROOM4, SIK2, SIL1, SKAP1, SKAP2, SLC12A9, SLC15A4, SLC16A3, SLC1A5, SLC25A28, SLC25A32, SLC30A5, SLC30A6, SLC33A1, SLC34A2, SLC35B2, SLC35E1, SLC38A10, SLC39A11, SLC44A2, SLC4A7, SLC60A2, SLC6A6, SLC7A5, SLC7A7, SLC9A9, SLCO2A1, SLFN13, SLIT3, SLMAP, SMAD4, SMC2, SMC5, SMC6, SMG1, SMG5, SMN1, SMTNL2, SMYD4, SNAP23, SNRK, SNTA1, SNTB2, SNX15, SOAT1, SOD3, SORBS2, SORBS3, SOS2, SOX13, SOX6, SPATA18, SPATA2, SPCS2, SPCS3, SPIN1, SPINT1, SPINT2, SPP1, SPRYD7, SPTBN1, SPTY2D1, SQSTM1, SRA1, SRBD1, SRC, SRF, SRFBP1, SRP68, SRPRA, SRPRB, SRR, SRSF11, SRSF5, SSBP2, SSR1, SSR3, SSR4, ST3GAL1, STARD3, STAT1, STAT2, STAT3, STAT4, STC1, STEAP3, STIM1, STK4, STRAP, STRIP1, STRN, STRN3, STRN4, STT3A, STX10, STX16, STX5, STX6, STXBP1, STXBP2, SULF2, SULT1A1, SULT1A2, SUN1, SUSD2, SVIL, SWAP70, SYAP1, SYDE1, SYN2, SYNGR2, SYNJ1, TACC1, TAF4, TAF9B, TANC1, TAOK3, TAP1, TAP2, TAPBP, TARS1, TARS2, TBC1D2, TBC1D22A, TBC1D4, TBCEL, TBK1, TBL2, TBX2, TBX3, TBXAS1, TCEAL1, TCEAL4, TCF25, TCF4, TCIRG1, TCOF1, TCTN3, TEAD3, TECPR2, TEF, TEK, TELO2, TFB2M, TFIP11, TGFB1I1, TGFBR2, TGOLN2, THAP11, THAP12, THEMIS2, THTPA, THY1, TINAGL1, TJP1, TJP2, TLN1, TLN2, TLR2, TM9SF2, TM9SF3, TM9SF4, TMCO1, TMED10, TMED2, TMED3, TMED4, TMED5, TMED7-TICAM2, TMED9, TMEM134, TMEM147, TMEM161A, TMEM165, TMEM179B, TMEM209, TMEM214, TMEM41B, TMEM63A, TMEM63B, TMEM87A, TMEM87B, TMOD1, TMOD2, TMTC3, TMUB1, TMX3, TNFAIP8, TNN, TNPO3, TNS1, TNS2, TNS3, TOM1L1, TOM1L2, TOMM40, TOMM7, TOR4A, TPD52, TPK1, TPPP3, TPSAB1, TPST1, TPST2, TRABD, TRAF6, TRAFD1, TRAM1, TRIM16, TRIM25, TRIM3, TRIM32, TRIOBP, TRIP12, TRIP13, TRIP6, TSC22D1, TSEN54, TSLIG1, TSLIG3B, TSLIG3C, TSPO, TSR1, TSR2, TTC1, TTC33, TTC39C, TTC5, TTC7B, TTC9, TTI2, TTYH3, TXLNA, TXNDC12, TXNDC9, TXNRD1, TYK2, TYROBP, UACA, UAP1, UBA6, UBASH3B, UBE3B, UBR4, UBXN7, UCHL3, UFC1, UGDH, UGGT1, UGGT2, UHRF2, UNC5B, UNC93B1, UPP1, URB1, URM1, USO1, USP30, USP48, USP6NL, USP9X, USP9Y, UTP18, UTRN, UXT, VAMP7, VAMP8, VAV1, VCL, VDAC1, VDAC2, VEZT, VKORC1, VMP1, VNN2, VPS26C, VPS35, VPS37C, VWA1, WASF3, WDR20, WDR36, WDR37, WDR43, WDR75, WNK1, WNK3, WRNIP1, WWC2, XIAP, XPO5, XPOT, XPR1, XRN1, YAP1, YARS1, YARS2, YIPF1, YIPF3, YIPF4, YIPF5, YIPF6, YKT6, YLPM1, YME1L1, YTHDC2, ZBTB1, ZBTB16, ZBTB2, ZBTB40, ZBTB7B, ZCCHC3, ZDHHC13, ZFPL1, ZFYVE21, ZHX1, ZMPSTE24, ZMYND11, ZNF148, ZNF618, ZNF622, ZNF800, ZNF830, ZSCAN18

Column: NIHMS1666748-supplement-1666748_Supp_Data6.xlsx-OV_grade-Unnamed_2
Caption: level of p<0.01 (Pearson’s, Fig. 1a and Fig. S1 and S2 and Supplementary Data 2-**6**)
Genes (140): ADH5, AFM, AHSG, AP5Z1, APOBEC3G, APOH, ARL2BP, ARL6, ATXN2, BCL7B, BDH2, C3, CAPN2, CCDC127, CCNE1, CD5L, CETN2, CFHR2, CFI, CLEC11A, CNNM3, COL2A1, CRIP2, CRMP1, CUL7, CUL9, CYB5B, DDB1, DDI2, DHX38, DHX58, DPYSL2, EDC4, EDF1, EED, EEF2K, EFEMP2, EPDR1, FAHD1, GAR1, GBP1, GC, GNPDA2, HCLS1, HLA-A, HSDL1, IFIT1, IFIT3, IGFALS, INCENP, INPP4B, ITGA2, KHNYN, LIG1, LIPA, LMO7, LMTK2, LTF, LYSMD2, MACROH2A2, MAP1A, MAP2K2, MELTF, METTL17, MLYCD, MTDH, MX1, NAPB, NCAPG, NLRX1, NMI, NSMCE2, NT5C3A, NT5DC1, NUFIP2, NUMB, NUTF2, P3H2, PAN2, PCMT1, PCOLCE, PDCL3, PDIA3, PLTP, PPP1CB, PPP1R9B, PRKD2, PSME4, PTPRF, RAB3IP, RAB4B, RABL2A, RABL2B, RNF213, RO60, RPN2, SAMD9, SAMHD1, SCCPDH, SEC23B, SERPING1, SH3BP4, SIGLEC1, SLC1A5, SLC35A2, SLC43A2, SMARCD2, SMC4, SORBS2, SPEF2, SPIN1, SRPRA, SRPX2, STAT1, STRN, TACC3, TK1, TK2, TMEM231, TPPP3, TPRG1L, TRAPPC13, TRIP11, TRUB1, UBAP1, UBE2C, UFC1, USP18, UVRAG, VAMP5, VIM, WARS1, WDR19, WDR37, WDR82, YIF1B, ZC2HC1A, ZC3HAV1, ZNF532, ZNRD2
